Paper: PMC10272112
Source: Rummagene, which extracts columns of genes from supplementary tables. Genes are given as human symbols even where the study used another organism, and not in the table's order.

Column: 41467_2023_39151_MOESM4_ESM.xlsx-Sheet1-Unnamed_2
Caption: To identify proteins directly bound by lipoic acid, we employed a chemoproteomic competition assay**1**  Supplementary Data 1
Genes (18): DNTTIP1, NCOR1, RCOR3, TBL1XR1, HMG20A, HDAC10, HDAC2, RCOR1, HDAC1, KDM1A, MIDEAS, MIER1, HDAC8, NCOR2, HDAC3, HMG20B, GSE1, HDAC6
